Source: Rummagene, which extracts columns of genes from supplementary tables. Genes are given as human symbols even where the study used another organism, and not in the table's order.

Genes (1052): AAK1 ABCC1 ABCC5 ABCF1 ABLIM1 ACACA ACAP2 ACIN1 ACLY ACSS2 ACTL6A ADAR ADD1 AFDN AGFG1 AHCTF1 AHNAK AKAP13 AKAP17A AKAP8 AKT1S1 ALKBH5 AMPD2 ANKHD1 ANKRD17 ANLN ANP32B AP3D1 APEH API5 APIP ARAP1 ARFGEF1 ARFGEF2 ARGLU1 ARHGAP12 ARHGAP35 ARHGAP5 ARHGEF10 ARHGEF12 ARHGEF16 ARHGEF18 ARHGEF2 ARID1A ARID4B ARL6IP4 ASAP1 ASAP2 ASMTL ASPH ATP2A2 ATP2B1 ATRX ATXN2L BABAM1 BAG2 BAG3 BAG4 BAG6 BAIAP2 BAIAP2L1 BAZ1B BAZ2A BBLN BCAM BCAR1 BCL10 BCL7C BCLAF1 BICD2 BIN1 BIRC6 BOD1L1 BOP1 BPTF BRAF BRD3 BSDC1 BUB1B BYSL BZW2 C1QBP C1orf35 C2CD5 C9orf78 CACYBP CAD CALD1 CAMSAP2 CANX CAP1 CAP2 CARHSP1 CARMIL1 CASK CASKIN2 CAST CAV1 CAV2 CAVIN1 CAVIN3 CBX3 CBX5 CCAR2 CCDC102A CCDC25 CCDC6 CCDC86 CCDC88A CCNK CD2AP CD2BP2 CD44 CDC23 CDC37 CDC42EP1 CDC42EP4 CDCA3 CDH6 CDK12 CDK16 CDKN2AIP CDYL CENPC CEP170 CEP43 CFL1 CFL2 CGGBP1 CGN CHAF1A CHAMP1 CHD1 CHD2 CHD3 CHD4 CHD8 CHERP CHLSN CHM CHMP2B CHMP7 CHRAC1 CHTF18 CIT CLASP1 CLASP2 CLCC1 CLCN7 CLIC6 CLINT1 CLIP1 CLIP2 CLNS1A CLUH CMTR1 CNN3 CNOT12 CNOT2 CNOT3 COG4 COL17A1 COPA COPG1 COPS3 CPSF2 CPSF7 CRK CSNK1A1 CSNK1E CSTF2T CSTF3 CTNNA1 CTNNB1 CTNND1 CTPS1 CTPS2 CTR9 CTTN CTU2 CUL4B CWC22 CYB561 DAB2 DAP DAXX DBI DBN1 DBNL DCAF8 DCBLD2 DCLK1 DDX17 DDX20 DDX21 DDX24 DDX41 DDX42 DDX46 DDX51 DDX54 DDX55 DHX16 DHX57 DIDO1 DKC1 DLG1 DLGAP4 DMAP1 DNAJB6 DNAJC17 DNAJC2 DNMT1 DNPH1 DNTTIP2 DOCK10 DOCK6 DOCK7 DPF2 DPM1 DPYSL2 DSG2 DSP DSTN DTD1 DTNBP1 DUS3L DVL3 DYNC1H1 DYNC1I2 DYNC1LI1 DYNC1LI2 ECT2 EDC3 EDC4 EEF1D EEF2 EEF2K EFHD2 EFTUD2 EGFR EHBP1 EHD2 EIF1AD EIF2S2 EIF3A EIF3B EIF3D EIF3J EIF3K EIF4B EIF4EBP1 EIF4G1 EIF4G2 EIF5 EIF5B EIF6 ELAC2 EMD EML4 ENO1 ENSA EP300 EPB41L2 EPHA2 EPPK1 EPRS1 EPS8 EPS8L2 ERBB2 ERBIN ERC1 ERF ERMP1 ESF1 ESYT2 EXOC1 EXOC2 F11R FAF1 FARP1 FASN FASTKD2 FAT1 FCHO2 FIP1L1 FKBP15 FKBP1A FKBP4 FLNA FNBP1 FOSL1 FOSL2 FOXK1 FOXO1 FRYL FTH1 FTSJ3 FUBP1 FUNDC1 FXR1 FXR2 G3BP1 GAK GAPVD1 GATAD2A GATAD2B GBF1 GFPT1 GGNBP2 GIGYF2 GINS2 GIT1 GJA1 GLYR1 GMPS GNAS GNL1 GOLGA1 GOLGA4 GOPC GORASP2 GPATCH1 GPATCH4 GPATCH8 GPKOW GPN1 GPRIN1 GPS1 GRAMD2B GRIPAP1 GSK3A GTF2F1 GTF2I GTF3C1 GTF3C4 GTPBP1 GTPBP4 GTSE1 GYS1 H1-10 H1-2 H1-4 H1-5 H2AX H3-3A HACD3 HDAC1 HDAC2 HDGF HDGFL2 HDLBP HELLS HEXIM1 HIRIP3 HLA-A HLA-B HLA-C HLTF HMGA1 HMGA2 HMGN1 HNRNPA1 HNRNPA2B1 HNRNPA3 HNRNPAB HNRNPC HNRNPD HNRNPK HNRNPU HNRNPUL1 HSF1 HSP90AA1 HSPA1A HSPB1 HSPH1 HTATSF1 HTT HUWE1 IFI16 IGF2BP2 IGF2BP3 IGF2R IGFBP5 IL1RAP ILF3 INCENP INTS12 INTS3 IRF2BP2 IRF2BPL ITGA5 ITGB4 ITPRID2 IWS1 JPT1 JUNB KARS1 KAT7 KCTD3 KDM1A KDM3B KDM5A KHDRBS1 KHSRP KIDINS220 KIF13A KIF1B KIF1C KIF20A KIF23 KIF4A KLC1 KLC2 KLC3 KPNA2 KPNA3 KPNA5 KPNA6 KRI1 KRR1 L1CAM LAD1 LARP1 LARP4 LARP4B LARP7 LASP1 LBR LCP1 LEMD2 LEMD3 LENG8 LEO1 LIG1 LIMA1 LIMCH1 LMBRD1 LMNA LMNB1 LMNB2 LMO7 LNPEP LRRFIP1 LRRFIP2 LSM14A LYSMD2 MACF1 MACROH2A1 MAGEA4 MAGED2 MAP1B MAP1S MAP2K2 MAP3K2 MAP3K20 MAP4 MAP4K4 MAP7 MAP7D1 MAPK1 MAPK14 MAPK1IP1L MAPK3 MARCKS MARCKSL1 MARK2 MARK3 MATR3 MBD1 MBD2 MBD3 MCM2 MCM3 MCM4 MCM6 MDC1 MDH1 MECP2 MED1 METTL16 MFF MGMT MIA3 MICAL3 MICALL1 MISP MKI67 MLF2 MPHOSPH10 MPHOSPH6 MPHOSPH8 MPRIP MPZL1 MRE11 MRGBP MSH6 MSN MT1X MT2A MTDH MTMR9 MTSS2 MYBBP1A MYH10 MYH14 MYH9 MYL6 MYO18A MYO9B NAA10 NAA15 NAA38 NAGK NASP NAV1 NBAS NCAPD2 NCAPG NCOA3 NCOA5 NCOR1 NCOR2 NDE1 NDRG1 NDRG3 NECTIN1 NECTIN2 NEDD1 NELFE NES NFATC2IP NFIA NFIC NFIX NHERF1 NIBAN1 NIBAN2 NIPBL NMD3 NMT1 NOC2L NOLC1 NOM1 NOP2 NOP56 NOP58 NOTCH2 NPM1 NRBP1 NRDC NSL1 NSMCE3 NSRP1 NSUN2 NUCKS1 NUCLEOLIN NUFIP2 NUMA1 NUP155 NUP188 NUP205 NUP214 NUP88 NUP98 OBSL1 OGA OPTN OSBP OSBPL8 OSTF1 OTUB1 OTUD4 OTUD5 OTUD7B OXSR1 PA2G4 PABPC4 PACSIN3 PAFAH1B2 PAK2 PAK4 PALLD PALM2AKAP2 PALM3 PANK2 PANK4 PARD3 PARN PARP4 PARVA PATL1 PAXBP1 PAXX PBDC1 PBRM1 PBXIP1 PCBP2 PCM1 PCNA PCNP PCYT1A PDAP1 PDCD11 PDCD4 PDCD5 PDCL PDCL3 PDHA1 PDIA6 PDLIM2 PDLIM5 PDS5A PDS5B PDXDC1 PEA15 PEX19 PFDN4 PGRMC1 PHACTR4 PHAX PHF14 PHF3 PHF6 PHIP PHLDB1 PHLDB2 PI4K2A PIAS1 PIEZO1 PIGT PKM PKN1 PKN2 PKP2 PKP3 PKP4 PLEC PLEKHA7 PLEKHF2 PML PNN POGZ POLD3 POLR1G POLR2A POM121 POM121C POP1 PPAN PPFIA1 PPFIBP1 PPHLN1 PPIG PPME1 PPP1R13L PPP1R18 PPP1R1B PPP1R3D PPP1R7 PPP4R1 PPP4R3B PPP6R1 PPP6R3 PRC1 PRCC PRKAA1 PRKAR1B PRKAR2A PRKDC PRP4K PRPF38A PRPF40A PRRC2A PRRC2B PRRC2C PRUNE2 PSEN1 PSIP1 PSMA3 PSMA5 PSMD2 PSME3 PSMF1 PTGES3 PTGFRN PTK2 PTMA PTMS PTPN12 PTPN14 PUM1 PURB PUS1 PWP2 PXN PYGO2 RAB11FIP1 RAB11FIP5 RAB12 RAB6A RAB8A RABEP1 RABGEF1 RABL6 RACGAP1 RAD50 RAI14 RALGAPA1 RALY RANBP2 RANBP3 RAPGEF2 RB1 RB1CC1 RBM10 RBM12 RBM12B RBM14 RBM15 RBM17 RBM26 RBM27 RBM33 RBM39 RBM5 RBM6 RBM8A RBMX RCC2 RCOR1 REPS1 RER1 RETREG2 RETREG3 RFC1 RIC8A RICTOR RIF1 RING1 RIOK1 RIOK2 RIPOR1 RMDN3 RNASEH2A RNF113A RNF20 RNH1 RNPS1 ROCK1 ROCK2 RPA2 RPL37 RPRD1A RPRD2 RPS3 RPS3A RPS6 RRAGC RRBP1 RRP12 RRP15 RRP1B RRP8 RRP9 RSF1 RSL1D1 RSRC1 RSRC2 RTKN RTN4 S100A11 SACK1B SACK1D SACK1H SAFB SAFB2 SAP30 SAP30BP SART1 SART3 SCAF1 SCAF11 SCRIB SEC16A SEC22B SEC61B SEC62 SERBP1 SERINC1 SERINC3 SETD7 SF1 SF3A1 SF3B1 SF3B2 SFN SFSWAP SGTA SGTB SH3BP1 SH3GL1 SH3KBP1 SHCBP1 SIN3A SIPA1L1 SIRT1 SKIC2 SLC12A2 SLC16A1 SLC1A5 SLC26A2 SLC35B2 SLC35F2 SLC38A2 SLC39A7 SLC3A2 SLC4A1AP SLC4A7 SLC7A5 SLC7A6OS SLK SMARCA4 SMARCA5 SMARCAD1 SMARCC1 SMARCC2 SMC1A SMC3 SMC4 SMG6 SNCG SNRNP200 SNRNP27 SNRNP70 SNTB2 SNW1 SON SORBS3 SORT1 SOX15 SPAG9 SPDL1 SPECC1 SPEN SPG21 SPINDOC SPTBN1 SQSTM1 SRCAP SREK1 SRP68 SRP72 SRPK1 SRPK2 SRPRA SRRM1 SRRM2 SRRT SRSF1 SRSF10 SRSF11 SRSF2 SRSF3 SRSF4 SRSF5 SRSF6 SRSF7 SRSF9 SSB SSH3 SSR1 SSRP1 STAG2 STARD10 STAT1 STIM1 STK10 STK26 STK4 STMN1 STOML2 STRN STRN3 STT3B STX4 STX6 STX7 SUB1 SUGP1 SUMO1 SUN2 SUPT6H SURF6 SUZ12 SYAP1 SYNGR2 SYTL4 TADA3 TAF15 TAGLN2 TARS1 TAX1BP1 TBC1D10A TBC1D15 TBC1D2 TBC1D23 TBC1D4 TBCB TCEA1 TCOF1 TEAD3 TFE3 TFIP11 TGS1 THOC1 THRAP3 TIMELESS TJAP1 TJP1 TJP2 TLE3 TLE4 TMEM109 TMEM87A TMF1 TMPO TMX1 TNFAIP2 TNS3 TOE1 TOMM20 TOMM70 TONSL TOP2A TOP2B TOR1AIP1 TP53 TP53BP1 TPD52L2 TPR TPX2 TRA2A TRA2B TRAFD1 TRIM16 TRIM24 TRIM28 TRIM33 TRIOBP TRIP10 TRIP11 TRIP12 TRIP4 TRMT1 TRMT112 TRPS1 TSC2 TSR3 TTF1 TUBA1C TWF1 TXLNA TXNDC9 U2AF2 U2SURP UBA1 UBAP2L UBE2E2 UBE2E3 UBE2O UBE2V1 UBE2Z UBE3A UBE4B UBL7 UBR4 UBTF UBXN7 UCHL3 UCK2 UFL1 UHRF1 UNC13D UPF1 URGCP USP10 USP15 USP16 USP24 USP36 USP39 USP47 USP5 USP7 USP9X UTP14A UTP18 UTP3 VCL VCP VIM VIRMA VPS4A VPS51 VRK3 VTI1B WAPL WBP11 WDR3 WDR43 WDR44 WDR55 WDR74 WFS1 WNK1 WRAP53 WRNIP1 WTAP XPC XPR1 XRCC6 XRN2 YAP1 YBX1 YBX3 YTHDC1 YTHDC2 YTHDF2 YWHAQ YWHAZ ZBTB7A ZC3H15 ZC3H18 ZC3H4 ZC3HAV1 ZC3HC1 ZCRB1 ZFAND5 ZFR ZGPAT ZMYM2 ZMYND8 ZNF185 ZNF318 ZNF414 ZNF592 ZNF622 ZNF800 ZNF830 ZNRF2 ZRANB2
Column: 41467_2026_74588_MOESM3_ESM.xlsx-Supp_data_4-T_Gene_names

Paper: PMC13434684
